Paper: PMC6002376
Source: Rummagene, which extracts columns of genes from supplementary tables. Genes are given as human symbols even where the study used another organism, and not in the table's order.

Column: 41408_2018_90_MOESM2_ESM.xlsx-Supplementary_Table_S2-Gene
Caption: we identified a total of 53 heterozygous FANC variants in 45 patients (Supplementary Table **S2**)  Supplementary table S2
Genes (16): BRCA1, BRCA2, BRIP1, ERCC4, FANCA, FANCC, FANCD2, FANCE, FANCG, FANCI, FANCL, FANCM, PALB2, RAD51C, RFWD3, SLX4

Column: 41408_2018_90_MOESM1_ESM.docx-3-Gene
Caption: of 131 samples from adult Caucasian AML patients (cohort characteristics shown in Supplementary Table **S1**)  Supplementary Information
Genes (5): FANCA, FANCC, FANCD2, FANCL, FANCM

Column: 41408_2018_90_MOESM1_ESM.docx-4-
Caption: of 131 samples from adult Caucasian AML patients (cohort characteristics shown in Supplementary Table **S1**)  Supplementary Information
Genes (22): BRCA1, BRCA2, BRIP1, ERCC4, FANCA, FANCB, FANCC, FANCD2, FANCE, FANCF, FANCG, FANCI, FANCL, FANCM, MAD2L2, PALB2, RAD51, RAD51C, RFWD3, SLX4, UBE2T, XRCC2

Column: 41408_2018_90_MOESM1_ESM.docx-5-Gene
Caption: of 131 samples from adult Caucasian AML patients (cohort characteristics shown in Supplementary Table **S1**)  Supplementary Information
Genes (12): BRCA1, BRCA2, BRIP1, FANCA, FANCC, FANCD2, FANCE, FANCG, FANCI, FANCL, PALB2, RAD51C
